Paper: PMC12540758
Source: Rummagene, which extracts columns of genes from supplementary tables. Genes are given as human symbols even where the study used another organism, and not in the table's order.

Column: 41419_2025_8027_MOESM2_ESM.pdf-4-D
Genes (17): RBM22 RBM26 RBM27 UNK YWHAZ ZC3H10 ZC3H13 ZC3H14 ZC3H15 ZC3H18 ZC3H4 ZC3H6 ZC3H7A ZC3H8 ZGPAT ZMAT5 ZRSR2
